Paper: PMC10804364
Gene lists read by software from the paper's tables and supplementary files (Rummagene). Names were converted to human gene symbols, whatever the organism studied; row order is not kept.

Column: ol-27-03-14223.nxml-Table_II-Target_genes
Genes (10): CALCA, CDH1, DAPK1, MAGI2, PAX1, PAX5, PITX2, SFRP1, SOCS1, TIMP3
